Paper: PMC6333292
Source: Rummagene, which extracts columns of genes from supplementary tables. Genes are given as human symbols even where the study used another organism, and not in the table's order.

Column: NIHMS73531-supplement-Supplementary_Table_1.docx-0-Gene
Caption: known regulator of PD-L1 upon IFNγ exposure10 were identified as strong hits (Fig. 1a, **Supplementary table 1**)
Genes (19): ALG8 CIRSR CMTM6 GPX6 IFNGR1 IFNGR2 IRF1 JAK1 JAK2 MED15 MED16 METAP2 MRLN SRD5A3 STAT1 TAF4 TMEM174 TOMM40 VPS33A

Column: NIHMS73531-supplement-Supplementary_Table_2.docx-0-Gene
Caption: the CMTM6 locus were no longer enriched within the PD-L1LOW cell population (Fig. 3a, **Supplementary table 2**)
Genes (19): ALG1 CMTM4 CREBBP DHPS DHX29 IFNGR1 IFNGR2 IRF1 JAK1 JAK2 MED16 MPHOSPH8 RFT1 SRP14 SRP72 SRP9 STAT1 TAF4 TMEM258
